Paper: PMC11135649
Source: Rummagene, which extracts columns of genes from supplementary tables. Genes are given as human symbols even where the study used another organism, and not in the table's order.

Column: cvae068_supplementary_data.docx-2-Gene_name
Genes (19): SRM, CCNA1, ACTB, ARG1, ODC1, CCNE1, CCNB1, SAT1, ATP13A3, SMS, B2M, CCND1, ATP13A5, AMD1, ATP13A4, ATP13A1, ATP13A2, SMOX, HPRT1
